Paper: PMC4726987
Source: Rummagene, which extracts columns of genes from supplementary tables. Genes are given as human symbols even where the study used another organism, and not in the table's order.

Column: ol-11-01-0593.nxml--Gene_ID
Caption: to reconstruct the carcinogenic process leading to the development of T-ALL (Tables III and **IV**)  Novel mutations detected by Ion Torrent™ Personal Genome Machine sequencing in the RPMI-8402 cell line, which had not been previously published in the Cancer Cell Line EncyclopediaPDE4DIPLPPIGF1RBLMLTFROS1TCF7L1HSP90AB1FN1SF3B1CRBNNUP98PTENCDK6LIFRMLL3MTRHLFAFF1PIK3C2BPDGFRASYNE1WRNNUMA1PLEKHG5AKAP9
Genes (26): NUP98, LIFR, LTF, SYNE1, CDK6, TCF7L1, AFF1, BLM, WRN, HLF, PDE4DIP, PIK3C2B, IGF1R, HSP90AB1, MTR, PDGFRA, SF3B1, AKAP9, PLEKHG5, ROS1, FN1, NUMA1, LPP, KMT2C, CRBN, PTEN
